Paper: PMC12750779
Source: Rummagene, which extracts columns of genes from supplementary tables. Genes are given as human symbols even where the study used another organism, and not in the table's order.

Column: 12575_2025_313_MOESM4_ESM.pdf-0-Antibody
Genes (5): POLD1, GOLGA2, CDK4, LAMP1, TP53
